Paper: PMC7263419
Source: Rummagene, which extracts columns of genes from supplementary tables. Genes are given as human symbols even where the study used another organism, and not in the table's order.

Column: v1.xml-TABLE_2-Gene
Genes (8): AFG2A, CARMIL1, CMIP, COL24A1, NHS, PSORS1C1, RNF217, SIPA1L2
